Source: Rummagene, which extracts columns of genes from supplementary tables. Genes are given as human symbols even where the study used another organism, and not in the table's order.

Genes (6): SLC27A6 SLC27A1 SLC27A5 SLC27A4 SLC27A3 SLC27A2
Column: bsr-42-bsr20211854.nxml--Official_gene_symbol; bsr-42-bsr20211854.nxml--Name_as_fatty_acid_transporter
Caption: substate. Therefore, FATPs have been named as very-long-chain acyl-CoA synthetases (ACSVLs) as shown in **Table 1**  Names of FATP/ACSVL family membersACSVL4 (ACSVL5)#ACSVL1ACSVL3ACSVL5 (ACSVL4)#ACSVL6ACSVL2

Paper: PMC9160530
